Gene lists read by software from the paper's tables and supplementary files (Rummagene). Names were converted to human gene symbols, whatever the organism studied; row order is not kept.

Genes (13): CD34 CD8A CXCR3 TIGIT FAS ITGAE CD4 CCR4 CCR7 BTLA CCR6 DPP4 CTLA4
Column: main.nxml-Table_1-Marker

Genes (8): IL2 IL22 CXCR3 CTLA4 IL4 IL17A CD8A CD4
Column: mmc1.pdf-24-CD34

Genes (19): CXCR3 CD8A CD4 CD40LG TNFRSF9 IL2 IL22 FAS DPP4 TIGIT CCR6 CCR4 CTLA4 ITGAE CD34 IL4 IL17A CCR7 BTLA
Column: mmc1.pdf-26-Marker

Paper: PMC12589891
